Paper: PMC8148486
Source: Rummagene, which extracts columns of genes from supplementary tables. Genes are given as human symbols even where the study used another organism, and not in the table's order.

Column: aging-13-203014-s002.docx-0-abbreviation
Caption: with biotin-labeled snoRD126, after which the purified protein complex was analyzed by mass spectrometry (**Supplementary Table 1**)
Genes (69): MCCC2, HSPA5, GAPDH, TJP1, DDX17, TSLIG3B, MDH2, HNRNPA2B1, TUFM, SNRNP200, NONO, PCCA, STAU1, PRPF19, EFTUD2, HNRNPD, LDHA, ATP5F1A, CCT6A, CCT4, ACAT1, EEF1A1, HDLBP, DDX3Y, U2AF2, PCCB, HSD17B4, PC, DDX3X, HNRNPR, PCK2, IGF2BP1, SYNCRIP, PRPF8, DDX1, HNRNPL, HNRNPAB, DHX9, CCT3, CCT2, EML4, DHRS2, HNRNPM, TCP1, DDX6, ATP5F1B, SNRNP70, FASN, PTBP1, YBX1, PYCR2, ILF3, SF3B3, FBL, HNRNPU, PUF60, HNRNPK, PABPC1, PYCR1, HADHA, ACACA, HNRNPA0, CCT5, CCT8, GLUD1, SNRPB, TJP2, DDX39B, TRIM71
